Source: Rummagene, which extracts columns of genes from supplementary tables. Genes are given as human symbols even where the study used another organism, and not in the table's order.

Genes (6): SCNN1A AGT CACNA1C CACNA1A ADRB2 ADRB1
Column: v1.xml-Table_1-Gene

Genes (7): ADRB1 SLC12A3 CA1 CACNA1A AGT REN SCNN1A
Column: v1.xml-Table_2-Gene

Genes (6): SLC9A1 ACE CACNA1A AGT CACNA1C ADRB2
Column: v1.xml-Table_3-Gene

Paper: PMC3099407
